Paper: PMC7933160
Source: Rummagene, which extracts columns of genes from supplementary tables. Genes are given as human symbols even where the study used another organism, and not in the table's order.

Column: 41598_2021_Article_83895.nxml--Genes
Caption: JAK2 gene insertions using polymerase chain reaction (PCR) and sequencing. Each tube contained cDNA (**1**)  The primer sets for exogenous JAK2, pluripotency testing of stem cells and hemoglobin expressionExogenous JAK2NANOGOCT4SOX2KLF4MYCEpsilon globinGamma globinBeta globin
Genes (5): KLF4, MYC, NANOG, POU5F1, SOX2
